Gene lists read by software from the paper's tables and supplementary files (Rummagene). Names were converted to human gene symbols, whatever the organism studied; row order is not kept.

Genes (9): CD8A, ICAM2, CD80, CD1B, ITGAM, FLT3LG, ICAM1, CXCR1, CCR2
Column: 10.1074_M117.789305_jbc.M117.789305-1.docx-1-Gene
Caption: Supporting Information

Paper: PMC5986209
